Paper: PMC7442691
Gene lists read by software from the paper's tables and supplementary files (Rummagene). Names were converted to human gene symbols, whatever the organism studied; row order is not kept.

Column: NIHMS1585335-supplement-1585335_SuppDataSet1.xlsx-Data-BJP-06-005-3_CITe-Id_Results
Caption: Pin1’s Cys113 was the only cysteine that exhibited dose-dependent binding to BJP-06–005-3 (Fig. 3b; **Supplementary Dataset 1**)
Genes (406): ABCB6, ABCF2, ABHD16A, ABHD17A, ABHD17B, ACAA2, ACO2, ACOX1, ADPGK, AFG3L2, AGPAT2, AGRN, AHSG, AKAP8, AKAP9, ALDH16A1, ALDH18A1, ALG3, ANAPC5, APC, ARAF, ARHGEF40, ARID1A, ARSB, AS3MT, ATP2A2, ATP5F1A, ATP6V1A, ATXN10, AUP1, BET1, BRAT1, BRIP1, BTF3, BZW2, C10orf88, C3orf38, CALR, CAND1, CASK, CCDC91, CCDC97, CCT5, CCT7, CDC42BPB, CDK4, CDS1, CEP170, CEPT1, CFL1, CHCHD2, CHCHD3, CHD4, CHUK, CIAPIN1, CISD2, CKAP4, CNN3, CNOT12, CNP, COG1, COG5, COG7, COL6A1, COMT, COPG2, COQ4, COQ8B, COX6B1, COXFA4, CPLANE1, CPPED1, CPSF3, CSE1L, CSTF2T, CTNNAL1, CTSB, CTTN, CWF19L1, DCTN2, DCTN4, DDX20, DENR, DLD, DLG3, DNAAF5, DNM2, DNMT1, DSP, EARS2, ECI2, ECPAS, EDC3, EEF1A1, EEF1G, EEF2, EFNB1, EI24, EIF3G, EIF3K, EIF4ENIF1, EIF4G1, ELAC2, EMD, ERAP1, ESYT2, FADD, FAM177A1, FANCD2, FANCG, FANCI, FAR2, FASN, FASTKD2, FASTKD3, FBN2, FDFT1, FHOD1, FLNA, FN3KRP, G6PC3, GALNT3, GAPDH, GAPVD1, GCDH, GCLM, GCN1, GEMIN4, GFER, GFPT1, GLMN, GNA11, GNA13, GNB1L, GNPAT, GOLGB1, GPKOW, GREB1L, GSR, GTSE1, HACL2, HAT1, HAUS7, HDAC2, HEATR3, HEATR6, HECTD1, HLA-C, HMOX2, HNRNPH1, HNRNPK, HNRNPL, HOOK1, HPRT1, HSD17B10, HSD17B12, HSDL1, HSP90AA1, HSP90AB1, HSPD1, HUWE1, IARS1, IARS2, IDH3A, IMPDH2, INF2, INTS1, INTS2, INTS5, IPO13, IPO4, IPO7, IRAK1, IRS4, ITGAV, ITGB1, KRABD3, LAP3, LAS1L, LCP1, LDHB, LLGL1, LMF2, LPCAT1, LPCAT2, LRRC59, LRRFIP1, LSM14A, LTN1, LYRM7, M6PR, MANF, MAP2K7, MARCKSL1, MCM6, MCMBP, MDN1, MED15, MED29, MGME1, MIA3, MICOS13, MIEN1, MINPP1, MMAB, MMS19, MPC1, MPDU1, MPV17, MRC2, MRPS6, MSH6, MTMR14, MTOR, MYBBP1A, MYH9, MYO10, NACC1, NASP, NCAPD2, NCBP1, NCDN, NDC1, NDUFA8, NDUFB11, NONO, NOP56, NOP58, NOP9, NR2F6, NRP2, NUBP1, NUBP2, NUDC, NUF2, NUMA1, NUP153, NUP155, NUP205, NUP58, NUP62, NXPH4, OCIAD2, OSTC, P4HB, PANX1, PASK, PCBP1, PCBP2, PCM1, PDCD2L, PDCD6IP, PDE3B, PDS5A, PDXDC1, PES1, PEX3, PFAS, PHGDH, PIN1, PLAA, PLIN3, PLS3, PNMA2, PNPLA6, POLD1, POLR2B, POLR3A, POLR3B, POMK, PON2, PPP1R10, PPP2R1A, PPP6R1, PPT1, PRC1, PRDX2, PRDX3, PRDX4, PRDX6, PSAP, PSMC6, PSME1, PTBP1, PTGES3, PTTG1IP, QKI, RABGAP1, RACGAP1, RARS1, RBBP7, RBM26, RBM27, RBM47, RELL1, RFX5, RHBDD3, RIF1, RNF213, RPAP1, RPL10, RPL23, RPL27A, RPL4, RPLP1, RPN1, RPS2, RPS23, RPS4X, RREB1, RRM2, RRN3, RRP12, RSBN1L, RTN3, RTN4, S100A11, SAAL1, SCML1, SCP2, SCYL3, SDE2, SDHAF3, SEC61A1, SENP3, SERBP1, SETD6, SETX, SF1, SHMT2, SIRT1, SIX1, SLC12A9, SLC1A5, SLC25A22, SLC25A5, SLC36A1, SLFN11, SMC1A, SON, SORL1, SOX9, SPART, SPCS2, SPINT1, SPINT2, SRGAP2, SRRM2, STAT3, STK24, STOM, STOML2, STYK1, TADA3, TAF1C, TCOF1, TCP1, TIGAR, TIMCC, TIMM13, TM9SF4, TNPO1, TNPO2, TNPO3, TOP3A, TPM3, TPRA1, TRAFD1, TRAPPC5, TRIM28, TRIP12, TRIP13, TTC28, TUBA1C, TUBA8, TUBB1, TUBB3, TUBB6, TUBGCP2, TUFM, TXN, UBA52, UBA6, UBE2Q1, UBE2S, URB2, USP11, USP16, VAC14, VARS1, VDAC2, VEZT, VIM, VPS18, WNT5B, XPO1, XPO4, XPO5, XPO7, XPOT, ZFPM2, ZNF226, ZNF227, ZNF800, ZW10, ZZZ3
